Paper: PMC11133605
Gene lists read by software from the paper's tables and supplementary files (Rummagene). Names were converted to human gene symbols, whatever the organism studied; row order is not kept.

Column: Table1.XLSX-Contents-Table
Genes (6): CD82 CRYBG1 DENND2B MMP11 SDCBP ST7

Column: Table1.XLSX-ST6-Unnamed_4
Genes (13): ABCG2 BEST1 DAGLA FADS1 FADS2 FADS3 PCMT1 PKD2L1 PLEKHH1 SLCO1B1 SYT7 TMEM229B USP24
